Paper: PMC10167089
Gene lists read by software from the paper's tables and supplementary files (Rummagene). Names were converted to human gene symbols, whatever the organism studied; row order is not kept.

Column: 12672_2023_669_MOESM1_ESM.xlsx-S1-Unnamed_1
Caption: Supplementary file 1
Genes (89): IKBKB MAPK1 NFATC3 AKT2 CSNK2A3 RAF1 CSNK2A2 CD247 NFATC2 IFNGR1 MAPK11 PIK3CB TLR4 NRAS IKBKG BATF3 IFNGR2 PTPN11 MAPK12 JUN PRKCQ CD4 MAPK14 MAP3K3 PTPN6 LAT IFNG PDCD1 MAPK13 ZAP70 CHUK MAP2K3 PTEN KRAS AKT1 PIK3R2 TRAF6 RPS6KB2 CD3D RPS6KB1 FOS CD3G RELA PPP3R1 NFKBIE BATF2 MAP2K6 PPP3CB PPP3CC CD274 RASGRP1 MYD88 NFATC1 BATF MAP2K2 AKT3 PLCG1 PIK3R1 NFKBIB ALK NFKBIA STAT1 EGF EGFR MAP2K1 LCK MTOR MAPK3 CD3E CD28 PIK3CD CSNK2A1 TLR2 NFKB1 HRAS JAK2 JAK1 TICAM2 TIRAP PPP3R2 HIF1A EML4 PIK3CA TLR9 PIK3R3 PPP3CA CSNK2B STAT3 TICAM1

Column: 12672_2023_669_MOESM1_ESM.xlsx-S3-Table_S3_Cluster_1_vs_Cluster_3_DEGs_in_TCGA-BRCA_cohort
Caption: Supplementary file 1
Genes (500): ACP7 FCAMR KCNE4 SEZ6 PPP1R1C APOBEC3A S100A7A MMP1 GRIA2 IL12B CHAD TCHHL1 DNAJC12 PCDH10 CDC20B ASCL4 PYDC1 CCDC175 AKR1C1 MARCO NDST4 EGFR ADAMTS19 POTEC NELL1 SLC26A3 XAGE3 C2CD4B VSTM2A GRIN2B ESR1 HORMAD1 IGSF23 LHX3 CST9 CLCA4 SLC22A31 CARTPT FAM170B KLHL1 HOXB9 SCN7A RGS7 FAM25A ZDHHC22 ACSM2A KRT6A NKAIN1 CPB1 F7 CST2 SLC2A6 LACRT FAM181A RAB3C DCDC1 FOXG1 CSAG1 GPR15 CACNG4 CCDC196 TNIP3 KLHDC7B IGFL3 TRIM15 FGF4 AMPD1 TEX13B GABRA2 VPREB3 CLIC6 FAM234B KCNF1 CACNA1H STXBP5L KRT35 CCL17 MUC2 KRT5 RIMS4 TCL1B SHD CSAG3 SLC26A9 LUZP2 KRT31 EDN3 WFDC13 SYT5 SYNPO2L EIF4E1B CXCL9 CIBAR2 IL4I1 LTA WFDC10A LIN28B HPDL CYP2A7 TMEM271 DLX2 CLEC3A BEX1 CLDN25 ADAM2 SLC22A24 GAL KLHL34 OR56A3 LYZL2 DCAF4L2 NETO1 TNFRSF9 CADM3 NEUROD1 ALPG SYT13 CCL21 CEACAM5 A2ML1 SP8 ACTL6B PAGE5 GHRH ALPP BIN1 CDKN2A SLC7A13 BPIFB1 SBK2 PPP2R2B CELF3 KRT24 RNF150 GPR149 PADI3 CD19 S100A7 NXPH1 ZNF703 CD177 CDH18 PLPPR5 RTP3 CXCL11 NDP CBLN2 CACNG6 PTGFR COX6C DHRS2 CHGA COL22A1 CRCT1 LRTM2 LRRC3B BCAS1 MAGEB2 ACMSD ZFP42 ADH1C IRX1 CPLX2 PRR27 UBD CSAG2 MMP26 ABCD2 MS4A1 BTN1A1 TFF3 KRT38 SSTR5 LGALS9B DKK1 KIR2DL4 TACR1 PTPRN2 CYP4F8 PGLYRP3 PRDM13 ANTXRL TRIM29 ATP1A2 MYOG DEFB126 IFNG CARMIL2 SAA1 POTEH HS6ST3 CALHM6 TM4SF5 C4BPA SHOX MMP12 LTB CSH2 LRRC53 ADAM18 NSG2 PADI1 S100A8 PLAAT5 CSMD3 PLPPR1 P2RX5 HSD11B1 HP PSORS1C2 KDM4E PDCD1 GFRA2 ARHGAP36 REPS2 PNMA6E KRT74 DPPA2 HTR3A CRISP1 SALL3 ALKAL2 CASP14 UTS2 OR2I1 BBOX1 SERPINB3 ETV7 OTOR CLDN6 CALY SFTPB ADGRF4 CYP2A13 ELOVL2 CX3CL1 FMO2 CXCL3 ASPN SPMIP8 COL6A5 NEURL1 CCR7 KCTD4 SAA2 IL21 MAGEA9B VCX3A RET PLD5 RUNDC3A CCL20 GABRE TMPRSS6 SERPINB4 SOX5 MALRD1 CGA GIMAP5 SLC6A4 RNF186 CST5 IL33 SLAMF8 PRAC2 CXCR5 TUBA3E ACTL8 ALX4 S100A9 SPHKAP GCGR SBSN HBA1 MGAM2 PGLYRP4 GALNT5 VRTN IL9R PRR15 JAKMIP1 SCRT1 AKR7A3 PAX5 ADCYAP1R1 APOA5 ROS1 CCL25 ZBP1 ORM1 DCD PVALB FOXP3 LAMB3 BLK PNMT SCO2 GATA4 CTAG2 PAX2 KCNJ3 XKR7 NPY1R SEMA6D CXCL13 PIGR DOK7 TCL1A FSIP1 UGT2B28 CAPN9 EQTN FCRL4 IL21R INSYN2A CHGB SERPINB7 UNC13A CCL13 REG1A SLITRK6 MYEOV FCRL1 CNR2 DAZL ELAVL3 TMEM215 IL20 SEZ6L LAG3 CPA6 RBM24 NIBAN3 SLC30A8 CLEC6A GNAT3 GALR1 MYMK PLA2G2D LAMP3 TAGLN3 LGALS9C PGLYRP2 GPR26 CWH43 GOLGA8G UCN3 ASIC2 SYT1 PCSK9 CACNA1B PRSS56 H1-3 KCNJ10 PEX5L TMEM252 MUC7 VAX1 DMRTA2 CCDC83 ADAMDEC1 TUBA3D KCNK15 SPIB SPDYC CCDC187 GCNT3 MMP13 TLX3 GRM4 MS4A15 SYT9 CNTNAP3 CXCL10 SPAG6 AGR3 FMR1NB TRH GABRA5 SIRPG CXCR3 MT1H PSKH2 HAND1 LIN28A PLEKHD1 CDH7 GABBR2 ICOS KCNJ6 HTR1E PNPLA5 FUT7 CDH12 AIM2 CYP2A6 BMP5 SGCG AGR2 CCL23 BRDT CA12 KRT20 PSAPL1 SYT4 SLC39A6 MSMB GKN1 GP2 FAM163B ROBO2 POTEI ADGRG3 GPR139 SPRR2F CPA2 ZNF716 CD1A GBP5 SCN3B KCNK16 ITPRIPL1 INSM1 HAO1 ORM2 C2CD4A FAT2 NAT1 ASCL1 MYT1 PHGR1 FAM135B CLRN1 TMEM171 IDO1 COL2A1 CALHM1 KRT2 FCRLA CCN5 TLCD3B MARCHF4 ZBED2 TMOD1 PRSS41 KRT75 SH2D2A NPNT SERPINA6 AMTN FABP6 XIRP1 SAA4 C4orf54 ZIC3 TTC24 ASZ1 PHF21B PAK3 SLC16A12 MAGEA4 H3Y1 EXOC3L4 KCNJ16 EPHA8 TF BECN2 RERGL FCRL3 JCHAIN PRR20G FCRLB PSG9 PYY ARL14 ACOD1 GTSF1L SLC5A8 SLCO1A2 CCNE1 NAT2 TACR3 AMER3 ZG16 TIGIT MYH6 UGT2B17 PCSK1 BMPR1B AADACL3 SCRT2 CACNG1 SLIT1 FSTL4 C1QTNF7 CST11 FSD1 TSPAN1 BMP2 SERPINA11

Column: 12672_2023_669_MOESM1_ESM.xlsx-S6-Table_S6_Univariate_Cox_regression_analysis
Caption: Supplementary file 1
Genes (218): ZBED2 MUC2 REG1A MARCO INSYN2A PRR27 FCAMR KIR2DL4 CCR7 BEX1 CLEC3A KRT6A S100A7A CASP14 PRSS56 SLC30A8 PNMA6E PEX5L FCRL3 DHRS2 ASZ1 MS4A1 CARTPT PGLYRP3 FAM163B PDCD1 CD19 TF CELF3 CHGB CCL25 ZFP42 MAGEA9B PLA2G2D KRT5 CXCL10 COL6A5 KRT2 CD177 OR2I1 EQTN CALY IDO1 KLHL1 ROS1 ATP1A2 ACOD1 ALPP RAB3C MYOG SERPINB4 VRTN ACTL6B AADACL3 SYT9 IFNG CST5 FOXG1 GRIA2 ANTXRL CYP2A6 LTB CPLX2 CACNG6 PRDM13 GCNT3 SAA1 TRIM15 ORM2 GBP5 S100A8 DEFB126 ZDHHC22 NELL1 ADAM2 MMP26 FCRLA SFTPB NEUROD1 UGT2B17 XAGE3 NDST4 AKR7A3 ELOVL2 CDH7 CSH2 DLX2 S100A9 LACRT LHX3 PPP1R1C TNIP3 CBLN2 IL12B PIGR AIM2 CPB1 CXCR5 CTAG2 KCNK16 CXCL9 PHGR1 MYH6 DCAF4L2 EPHA8 HTR1E KCNE4 CX3CL1 CSAG3 BBOX1 PTPRN2 KRT24 CIBAR2 PLEKHD1 TCL1A GTSF1L PCSK1 EGFR AMER3 SEZ6 SLC22A24 GALR1 KLHDC7B IL21R CCL13 NPY1R CDH18 KCNJ10 MGAM2 RTP3 CSAG2 SBSN PSAPL1 CCDC196 CYP2A7 VPREB3 SYT4 MAGEB2 A2ML1 FCRL1 SERPINB3 ICOS CNR2 LRRC53 FSD1 SYT13 SPHKAP SALL3 PYY ACTL8 DMRTA2 TUBA3D COL2A1 CLEC6A NIBAN3 C4BPA IL21 CSMD3 LAG3 PCDH10 TMPRSS6 TTC24 COL22A1 JCHAIN FAM25A XIRP1 POTEC SIRPG TRH PGLYRP4 KCNJ3 MMP12 SLC6A4 ARHGAP36 MAGEA4 CALHM6 UCN3 FAM135B RBM24 ORM1 PRR20G BMPR1B SAA2 CXCL11 SPIB LRTM2 SLIT1 GNAT3 LTA FGF4 NSG2 CGA GPR139 PNPLA5 DPPA2 BECN2 ROBO2 TIGIT CXCR3 UBD BLK CPA6 ZNF716 CYP4F8 PNMT SAA4 SEZ6L PAGE5 SLCO1A2 RUNDC3A SYNPO2L PHF21B MALRD1 DCD FUT7 KRT38 PSG9 SERPINB7

Column: 12672_2023_669_MOESM1_ESM.xlsx-S8-Table_S8_RiskScore-related_DEGs_in_TCGA-BRCA_cohort
Caption: Supplementary file 1
Genes (693): UGT1A6 MAGEB1 IGLL1 ICOS SLC30A10 RGL4 MAGEB2 GPD1 FOXA2 MAGEB4 KCNG1 CTNNA2 KCNJ10 PLCXD3 CRYBA2 GIMAP5 ADAMDEC1 GH2 SERPINB11 TMEM132C RIPPLY2 ABCB1 AQP5 ABCA10 ABI3BP GABRQ CFC1 NUGGC CSN1S1 PCSK1N NXPH4 JAML KPRP CCL19 DNASE1L3 COL9A1 ATP2B3 CXCL9 IFNG FCAMR BPIFB2 FCRL1 CST7 CA10 PRSS21 MYH11 TRAT1 CRABP1 CLEC6A LYZ CHL1 GBP6 ELAVL3 PRDM13 GNAT3 WT1 ABCC2 BCHE KRTAP4-1 HELT PLIN1 NTS RIPOR2 NFILZ DPPA2 ZNF80 ART3 ADAD1 IDO2 LCT CD52 CLVS2 MRGPRX2 SLC7A3 SLC22A11 EN2 AWAT2 L1CAM PTPN7 XAGE3 GPR15 TMEM196 LGI1 HAO1 CHRDL1 DPYSL5 GABBR2 TAC1 KCNQ4 KLK5 CST5 LTA CHIT1 ADGRD2 IL12B PNMA8C DDC GSTA2 PLSCR5 DCAF8L1 CA9 GLYAT EOMES SOX1 LEP DDX3Y UCN3 NSG2 CD19 MCHR2 IYD NIBAN3 EDN3 BPIFB4 ECE2 TESPA1 TMPRSS11E IAPP SEZ6 KIF1A PRKCB SPIC LALBA XAGE2 CD226 ZNF560 GABRG2 S1PR4 OTC GHSR LCE2A SLC32A1 DTHD1 CMA1 CD177 CLEC4C CLDN11 GRIA4 IL33 CPA1 MUC7 CNTN5 SLITRK1 CACNG3 LY9 CDH10 SIX3 CAVIN2 CHIA CD27 ABCD2 CTSG NCR1 AICDA MAGEA3 RFX4 COL6A5 COX7B2 FTCD LORICRIN CT45A10 BRINP2 CCKBR GFRA3 PPP1R16B CGA PRB1 ADGRG5 SSX1 PTPRC KCNK3 UTS2 RGR WFDC5 RLBP1 AQP6 ANKRD63 XKR7 CD300LG IL17A TIGIT IL7R UBD CALHM6 NEUROD1 OLFM3 CLEC10A UNC80 TRIM51 KCNA3 SIT1 ESX1 KLRC1 SLC16A12 ZNF280A NGB PNLDC1 MFAP4 AMPD1 GZMB REG1A CAMKV TRARG1 SAMD3 IL21 KRTDAP GBP4 LOC102723475 CD48 SLC17A4 GZMM ERVV-2 IVL LEMD1 ZP4 AGT ROPN1B MAGEA2 ALDH1A2 BARX1 C4BPA MAS1L CXCR5 MCCD1 TMEM151A MAP1LC3C PRSS3 SLURP1 CD3G UNC13A KRTAP3-3 KIR2DL3 DCAF12L1 FTMT GZMA CD244 ISX NCAN BTLA NPY2R COL17A1 DLX6 MUC2 DLL3 CD2 ADGRG7 ABCA8 LTB NCCRP1 CCR2 UNC93A BANK1 SERTM2 SP7 LCNL1 FGF21 KRT20 LIPF BTN1A1 CCR6 FADS6 SMR3B HOXD12 TXK TBX21 SLC22A12 HSPB3 PARP15 MOG FLG2 GABRA3 CD69 SLA2 PAX5 CARTPT TNXB CLDN19 PLA2G2D LCE1A SLC1A6 KLRB1 COL9A3 HTN1 GBP5 GAL CSAG1 CSF2RB POU6F2 SLC6A2 CHGA PCSK1 PGPEP1L FAM131C BEND4 SLAMF6 AMER3 CCR5 TIFAB TMIGD1 SSTR5 GAGE1 RNASE7 GLRA3 PPP4R3C CR2 DDX53 DLX1 GPR171 USH1G GNLY TP63 SLCO6A1 ARHGDIG ZBED2 AIM2 PRF1 STAT4 IL23R MAGEC2 IKZF1 MRGPRX4 VEGFD CR1 OR2L13 ROPN1 CHST4 PAX7 SYP CXCR3 GPR26 MEOX1 SCRG1 CIDEA GZMK DLK1 ADH1B GBX2 S100A1 VPREB3 KIR3DL1 OR56B2 THEMIS NCR3 RPRML MYT1L SLC26A3 CXCL13 C6orf15 FASLG GPR18 GIMAP7 FCER2 PNLIPRP3 CSF3 ROBO2 TLX1 CDK5R2 PAX6 CD79B CYP2A13 PLIN4 SIRPG NKG7 KLHL33 NKX2-5 GKN2 CD1C OCA2 SELE CCR4 CRH CHGB PHGDH MS4A1 OLIG1 COL6A6 DNER HAPLN1 SCML4 ITK FCRL3 LHX3 C1orf105 ACTL6B IL36A GRIA1 XCR1 GABRA1 INSL4 MYOD1 C16orf54 UGT2B11 KRT34 SPOCK3 AADACL3 TLR10 FCRLA APOH LRRTM3 VGLL1 TNMD CNR2 CRTAM DMRTA2 RNF186 ZNF716 NLGN4Y PCK1 DLX5 SLC15A1 CLDN6 BMX BLK ANGPTL7 PLAC8 DMRTB1 HHIPL2 LY6L MAGEC1 SBSN SERPINB12 RGS13 NKX2-3 CYP2A6 KLRC4 SELL CCKAR LACRT OR2L3 GABRA5 STAB2 RTP3 TCEAL5 RTP5 TGM4 ZFY CLEC9A C11orf21 SLAMF7 MAGEA10 OPRPN RSPO2 RASGEF1C SP140 FREM1 OLIG2 SLFN14 IGF1 PAGE1 CCR7 CCDC178 LCK CD5 KRT9 COL11A2 PYHIN1 AQP7 ACKR1 DCAF4L2 ABCB5 CRCT1 KRT81 C1orf94 CT83 TRIML2 PTGDS VGF GNG4 SPANXB1 FCRL5 SMR3A FOSB KRT16 SH3GL3 ADIPOQ CTSW PHOX2B LRRC2 IDO1 PAGE5 FGG IGFN1 OPRK1 TTC24 KLRC4-KLRK1 PRSS33 FZD9 CSN2 AQP2 CSN3 NR5A1 POU2AF1 LMO1 TMEM252 NXPE4 IL18RAP P2RX1 PDK4 TAFA3 SCN7A TNFSF14 ELOVL2 RFPL4B CLEC3A VWA5B2 ABCA13 ZNF831 SACK1C WNT1 HEPACAM SCN3A PIGR IL36RN IL2 C1QL4 HEMGN LCN10 ZNF683 SULT1C3 SLC7A14 LIN28A URAD LAX1 NKX1-2 CALB2 HPSE2 FCRL6 SLC18A3 SYT4 TUBB4A ABCA9 TMEM132E GALNT13 ZFP42 JPH3 CLEC17A ADCY8 SSTR3 DDN SLAMF1 LRTM2 RFX6 ICAM3 EZHIP CXCR6 CALCA NPY IL2RB TMEM271 NAT16 P2RY8 TBC1D10C IL6 NAV3 TTYH1 SH2D1A C7 CCL14 SLC6A15 RUNDC3A SCARA5 TREML2 SCUBE3 CD40LG H2BW1 DAZL CADM3 THSD7B LCN6 KIR3DL2 SLC28A1 XCL2 SST LCE5A GZMH ATP1A2 APLP1 IL2RG IGLL5 CASP14 PIP TNFRSF17 OR5AU1 SLC5A8 LCE1B OVCH2 VAX1 CA6 HBQ1 SPIB XCL1 GJB7 FCRL2 SERPINA6 SHC4 TCHHL1 PRB4 KIRREL2 MAGEA6 PKHD1L1 PDCD1 CD96 OTOG CCL16 ACTL8 KIR2DL4 TEX15 CPLX2 RCOR2 PPP1R1C CWH43 SOX8 SH2D1B CD79A TCL1A CD3E DCD EN1 TMIGD2 TGIF2LX GSC2 CIDEC DBX2 KCNV1 ZAP70 FSTL5 H1-1 SELP CXCL2 NR1H4 CD247 UTS2R KRT1 JCHAIN TDRD1 MMRN1 KCNQ2 HTR2C STAP1 STRA8 OR52N4 SLC6A19 IRS4 UBASH3A TNFRSF13B NAA11 LRRC53 KCNH5 TNFRSF13C CCL23 FETUB KBTBD12 DCDC2C GFI1 SLFN12L SOHLH1 CD8A SVOP FTHL17 NOTO AGTR2 CA4 KLRK1 EXTL1 LHX5 KIR3DL3 ARHGAP40 CD3D GPR174 ADH1A MSLN GTSF1L IRF4 RNF222 CCL5 SPINT3 EIF4E1B MAGEA12 BPIFA1 DMRT1 PRSS41 PAK5 LBX1 FAM9A ACP7 CD38 IL26 RASGRP2 ALPP CHAT KIR2DL1 ACAN OR2I1
